Source: Rummagene, which extracts columns of genes from supplementary tables. Genes are given as human symbols even where the study used another organism, and not in the table's order.

Genes (11): BARD1, BRCA1, BRIP1, CHEK2, FANCA, FANCG, PHC1, POLE, TP53, VRK1, XRCC3
Column: ijms-26-08187.nxml-Table_2-GeneID; ijms-26-08187.nxml-Table_2-Gene_Symbol; ijms-26-08187.nxml-Table_5-DASE_Gene_Name

Genes (5): BRIP1, FANCA, FANCG, TP53, VRK1
Column: ijms-26-08187.nxml-Table_3-Gene

Genes (5): BRCA1, BRIP1, CHEK2, FANCG, XRCC3
Column: ijms-26-08187.nxml-Table_4-Gene

Paper: PMC12428557
